Gene lists read by software from the paper's tables and supplementary files (Rummagene). Names were converted to human gene symbols, whatever the organism studied; row order is not kept.

Genes (10): EZH2, KMT2A, PHF8, KDM5C, NSD1, NSD2, PRMT7, SETD1B, KDM1A, KMT2C
Column: v1.xml-Table_2-Gene

Paper: PMC6774358
